Paper: PMC3720655
Gene lists read by software from the paper's tables and supplementary files (Rummagene). Names were converted to human gene symbols, whatever the organism studied; row order is not kept.

Column: pone.0069473.s007.pdf-0-Unnamed_1
Caption: was associated with significant changes in the transcript-level expression of 490 genes (Figure 2F, **Table S2**)  Genes whose expression significantly changed (p value <0.025, fold change ≥1.2) upon doxycycline-induced expression of KIAA1199 in SW480 Clone 13. (PDF)  Click here for additional data file
Genes (34): DDX50 NUPR1 NFIX PTPN11 NOL8 RPL4 RITA1 TRIP11 ZNF615 CEMIP RUNX2 SSTR2 ADRA1B GDI2 SLC4A1AP HNRNPM KLHL18 FNTA SERINC2 IK PRPSAP2 NARS1 JAG1 EPHX1 ZNF420 ZNF569 ZNF441 PRPF18 WASHC3 AGFG2 GORASP1 PRPF8 RNF133 THAP10

Column: pone.0069473.s007.pdf-1-HERC4
Genes (42): DIABLO ATP6V0E1 ASB2 ATP6V0B ATP6V1G3 ITGB1BP1 PSMB2 MEPCE COA4 TLR7 PSMA1 HNRNPD SLC18B1 CLCN6 OR1J2 YWHAG MEF2D CNPPD1 ANAPC5 TUBA1B MOSPD3 TECR RPL24 INTS13 RPLP0 SLC6A9 ATG4A DMAP1 EAF2 ZNF30 ATPAF2 KCNJ5 TAFA1 NDUFA5 CFAP47 MSTO1 PCLO GRINA IFT74 TIMM21 SART1 IMPA1

Column: pone.0069473.s007.pdf-2-ACAT1
Genes (43): CKS2 MED31 ARID4A MSANTD4 ARF1 ABITRAM CDADC1 OR3A2 PLAC8 FAM177A1 ZNRF4 ZNF383 CCDC59 KCNJ2 LRP8 ATP6AP2 C1GALT1C1 LIN7C MAST2 AEBP2 DCAKD HTATIP2 GRAP TAPBP HNRNPA1L2 GPR6 STXBP4 ABCF1 CHMP5 MSRB2 FASN LRRN4CL ORC1 SPG21 SPAG8 OBSL1 MIPEP NAIF1 FBXO31 ARL3 SMAD3 CTNNAL1 CRYGN

Column: pone.0069473.s007.pdf-3-ALG3
Genes (40): CNEP1R1 NAAA CGRRF1 PARP3 ABCC3 GRN ARL1 ACTR6 POU2F1 SRSF9 PJA1 BMAL2 ZNF692 ZXDC ASNSD1 NFIC BIRC2 MXRA7 FNBP1L NONO PLXNA3 MIP DLGAP5 SIRT4 MAPDA MRPL21 NINJ1 CEP20 PDHA2 VEGFD DNM1 ZNF76 MRPL12 PNLIPRP2 TGDS RIT2 RPL14 MYH7B CENPT ZNF570

Column: pone.0069473.s007.pdf-4-KTI12
Genes (42): GEM RPL19 EEA1 GTPBP2 TEFM RPS5 SLC35A4 NPM1 GGH PRRC2A L3HYPDH EEF1AKMT2 SDHD ZNF354A COTL1 RCN2 IRX6 CYB5R1 RHOG NDST1 RTP4 MLXIP RAB9A RHBDD2 SNAPC1 KARS1 LCE3C NOP53 LIMK1 CDYL2 CTDNEP1 RHOA CHMP4B ERLIN1 ETFA ZNF18 PIBF1 RPL11 RP9 ZNF324 CANX ENHO

Column: pone.0069473.s007.pdf-5-TAGLN2
Genes (43): TEAD3 TRMT11 RSRC2 PCMTD2 COPS2 TTLL4 ZNF25 MACROD2 MLF2 TRA2A VIPR1 LMAN2 ARHGAP11A STARD3 REEP3 NMRK1 CRABP2 CES2 PDCD4 IQGAP3 EMC2 CIAO2A MITD1 MIS18BP1 SDK1 RRH STAC2 EXOC6 CUTC AGAP1 ZNF770 MNAT1 SLC25A39 URI1 HYAL2 TMEM120B ANXA11 SLC18A3 GOLT1A CWC27 GLMP ZFAND5 TSG101

Column: pone.0069473.s007.pdf-6-ACSM2B
Genes (45): MAGI1 STX19 B2M TSC22D3 CCAR1 ARHGAP12 LAMTOR2 HAUS2 GCNT4 PPARD MTHFR NEDD4 TREML2 ITPR3 HSPA12A SUMF2 ATP6V1D NACA OTX2 CLTA CRTC2 UBXN11 CPLX2 BCLAF1 CRIPT H2BC21 NDUFB10 OSTF1 XPNPEP1 H2AC16 TRERF1 NUCB2 ANAPC10 WDFY4 MS4A10 SLC9A7 SLC36A1 IQCB1 LAMB3 NR1H2 XYLB POM121 ZNF226 RSF1 CENPF

Column: pone.0069473.s007.pdf-7-STMN3
Genes (42): MGST1 HSPA1L PRSS8 ZBTB33 PSMA4 SHROOM3 EIF3E CNNM3 PARP2 PADI1 OPA3 SH3BGRL3 DIO1 DYNLT3 WASF2 TK1 PI4KB BAZ1A CLPP TKT MICU2 TMEM115 AKT2 HELLS SRM PARPBP PRKCD UPF3B TNFRSF1B SLC7A14 DYNLL1 SQOR LAMB2 ZNF606 NDC80 OR2J3 PXN MYF5 CKLF CACNG2 KIF26A SLC25A1

Column: pone.0069473.s007.pdf-8-HSPA8
Genes (43): SMG8 ACADVL SEC14L4 HNRNPH2 PAGR1 RMND5B PCMTD1 DHX32 ZNRD2 SLC13A3 SLITRK1 FAM209A RAD23B KRT8 ZSCAN25 GET1 HCFC1 SLC35F6 KRABD4 AP1S2 CNPY4 NDUFA12 HPRT1 CXCL1 LYAR NUP210 KMT5A FAM162A ANAPC16 ANKRD26 RPS6KA1 CDKN3 GADD45GIP1 MAN2A2 UBAP2L CNNM4 MST1R PRF1 ELK1 MFGE8 ZNF260 ZNF185 TCF7L2

Column: pone.0069473.s007.pdf-9-ALG5
Genes (45): POLR2K ALG1 ABCB10 GDI1 KTN1 JUP OR8K1 NAP1L1 ITGB1BP2 KLK10 FRA10AC1 OR2B11 ZNF641 KYAT3 DPM1 WDHD1 C10orf95 ZNF28 SLC26A9 XPA LRIG1 PORCN USP25 ARHGEF35 VRK1 SPEN AVEN UBFD1 PTOV1 STAMBPL1 BEX2 PYROXD1 BKGD SLC12A8 TMEM44 MDC1 SH3RF2 RPL27A IGHMBP2 LACTB2 GPN3 YEATS4 GABBR1 CAAP1 EPHA2

Column: pone.0069473.s007.pdf-10-E2F5
Genes (36): DHRS7 SRRM2 CCL25 ZSWIM8 ACSM3 ZNF57 KRTAP21-2 ROCK1 ZNHIT3 ECM1 KIF11 MYO1C SLTM TMED6 H3C6 ABRAXAS2 ADAMTSL1 TAS2R50 DMTN TMEM187 NAV1 FAM13C CAD ZDHHC20 DGKD MT1E NHSL3 PIGM UCKL1 ARL4D PRDX4 JRKL HOXB5 PAWR IGF2R S100A16

Column: pone.0069473.s006.pdf-0-Protein_symbol
Caption: an example of the silver staining band pattern of the KIAA1199 immunoprecipitate. Eighty-nine proteins (**Table S1**)  List of putative KIAA1199 interactors identified by MS after immunoprecipitation. Molecular weight, cellular localization, functions, and number of unique peptide hits obtained on MS for each putative interactor is reported.(PDF)  Click here for additional data file
Genes (6): UBR5 HSP90B1 SERPINE1 FAT1 ITPR3 GART

Column: pone.0069473.s006.pdf-1-Unnamed_0
Genes (6): GNAI2 ANXA6 VCP NME2 GNAI3 LGALS3

Column: pone.0069473.s006.pdf-2-Unnamed_0
Genes (6): IPO5 MDH2 CANX ITGB4 SLC25A3 STOML2

Column: pone.0069473.s006.pdf-3-Unnamed_0
Genes (8): ATP6V1A GPI HYOU1 LRP1 P4HB DNAJC7 ATIC TPI1

Column: pone.0069473.s006.pdf-4-Unnamed_0
Genes (6): EPHA2 PSMD1 ITGA6 AP1G1 PPP6R3 HSPA4

Column: pone.0069473.s006.pdf-5-TKT
Genes (8): TARDBP RAB5C IPO8 BSG PSMD11 GSTO1 CTSD PGK1

Column: pone.0069473.s006.pdf-6-Unnamed_0
Genes (7): RBP1 EZR CCT2 MSN CCT8 GPC1 TIMM50

Column: pone.0069473.s006.pdf-7-Unnamed_0
Genes (5): RARS1 PDIA6 CD109 SMC4 SNAP23

Column: pone.0069473.s006.pdf-8-Unnamed_0
Genes (9): CS SET TAGLN2 GNB2 PSMA3 ANXA5 KHSRP SMARCC2 MFGE8

Column: pone.0069473.s006.pdf-9-HPRT1
Genes (9): TLN1 GANAB CBR1 EIF3E PSMB2 ALDOA TNPO1 UGGT1 UBE3C

Column: pone.0069473.s006.pdf-10-Unnamed_0
Genes (8): ACADVL OPA1 UQCRC2 SRRT CAPNS1 GMPS FASN PRPF6
